Paper: PMC12851983
Gene lists read by software from the paper's tables and supplementary files (Rummagene). Names were converted to human gene symbols, whatever the organism studied; row order is not kept.

Column: fonc-15-1697180.nxml-Table_1-Target
Genes (5): CD274, CTLA4, ERBB2, SLC34A2, TF
